Paper: PMC6376688
Source: Rummagene, which extracts columns of genes from supplementary tables. Genes are given as human symbols even where the study used another organism, and not in the table's order.

Column: 13046_2019_1084_MOESM1_ESM.docx-3-Gene
Caption: Neoantigen sequences were selected from available data for the MC38 [**1**]  Tables S1. Primers used for resequencing of B16 neoantigens. Table S2. B16 selected neoantigens. Table S3. Summary results of RNAseq of in vitro and in vivo MC38 cells. Table S4. M285 selected peptides. Binding affinity prediction of M285 neoantigens according to NetMHC-4 and RNAseq values. Table S5. U11 selected peptides. Binding affinity prediction of U11 neoantigens according to NetMHC-4 and RNAseq values. (DOCX 116 kb)
Genes (6): ALDH3A1 TYMS ZC3H7B VAT1 ETNK1 NCDN
